Paper: PMC2777419
Source: Rummagene, which extracts columns of genes from supplementary tables. Genes are given as human symbols even where the study used another organism, and not in the table's order.

Column: gkp764_nar-02580-a-2008-File009.xls-mivaRI3---14_04_2009_DIANAmicro-Unnamed_0
Caption: [Supplementary Data]
Genes (153): ABCD4, ABI2, ACOX1, ACP2, ACVR2B, ADAMTS5, ADCY9, AFF2, AGPAT3, AMOTL1, APTX, ARHGEF6, ASXL2, ATP6V1C1, ATP6V1G1, BNC2, BRWD1, C10orf105, CACNA1C, CBL, CBX6, CD109, CDH11, CDH7, CHIC1, CNOT6L, COQ10A, CSNK1G3, CYP2E1, DAPK1, DAZAP2, DCX, DICER1, DLD, DPY19L4, DSTYK, DYNC1LI2, EDA, EDEM3, EED, EIF4A1, EVI5L, FIGN, FOXJ3, FOXK1, GABRB3, GALNT15, GAPVD1, GARRE1, GRK2, GRWD1, GSE1, HMG20A, HMGN4, HPS4, HUNK, IFNGR1, KLF12, KLHL14, KLHL24, LDLRAD2, LDLRAD4, LEP, LIFR, MAGI3, MAPK8, MAPKAPK2, MAPRE3, MAT1A, MAU2, MECP2, MGAT4A, MID1, MOBP, MSL1, MTURN, NIPA1, NKAPD1, NSL1, NUDT4, NUP210, NUTF2, OTUD3, PAFAH1B1, PAPOLA, PDE10A, PGAP1, PGAP4, PIK3R3, POU2F2, PRDM15, PRP4K, PXDN, RABL2B, RAPGEF6, RBM33, RBPJ, RDH13, RGS7, S100PBP, SARM1, SCN4A, SDC4, SDE2, SERPINB13, SETD7, SGMS2, SH3BP2, SH3TC2, SHANK2, SLC12A6, SLC16A12, SLC16A9, SLC25A44, SLC31A1, SLC7A5, SLIT1, SLTM, SMAD4, SMAGP, SNAI2, SNRPD1, SRD5A1, SRSF1, STK35, STYX, TACC1, TANC2, TARDBP, TENT4A, TGFBR1, TMBIM4, TMCC1, TMEM151B, TMEM222, TMEM237, TMEM68, TNFRSF10B, TNKS2, TP53INP1, UBE2Z, UBR2, UCHL5, USP37, USP42, USP43, UTP25, WNT10B, ZBTB41, ZC3H6, ZFP91, ZNF772, ZNF81

Column: gkp764_nar-02580-a-2008-File009.xls-mivaRI3---14_04_2009_DIANAmicro-Unnamed_1
Caption: [Supplementary Data]
Genes (147): ABCD4, ABI2, ACOX1, ACP2, ACVR2B, ADAMTS5, ADCY9, AFF2, AGPAT3, AMOTL1, APTX, ARHGEF6, ASXL2, ATP6V1C1, ATP6V1G1, BNC2, BRWD1, C10orf105, CACNA1C, CBL, CD109, CDH11, CDH7, CHIC1, CNOT6L, COQ10A, CSNK1G3, CYP2E1, DAPK1, DAZAP2, DCX, DICER1, DLD, DPY19L4, DSTYK, DYNC1LI2, EDA, EDEM3, EED, EVI5L, FIGN, FOXJ3, FOXK1, GABRB3, GALNT15, GAPVD1, GARRE1, GRK2, GRWD1, GSE1, HMG20A, HMGN4, HPS4, HUNK, IFNGR1, KLF12, KLHL14, KLHL24, LDLRAD2, LDLRAD4, LEP, LIFR, MAGI3, MAPK8, MAPKAPK2, MAPRE3, MAT1A, MAU2, MECP2, MGAT4A, MID1, MOBP, MTURN, NIPA1, NKAPD1, NSL1, NUDT4, NUP210, NUTF2, OTUD3, PAFAH1B1, PAPOLA, PDE10A, PGAP4, PIK3R3, PIP4K2B, POU2F2, PRDM15, PRP4K, PXDN, RABL2B, RBM33, RBPJ, RDH13, RGS7, S100PBP, SARM1, SCN4A, SDC4, SDE2, SERPINB13, SETD7, SGMS2, SH3BP2, SH3TC2, SHANK2, SLC12A6, SLC16A12, SLC16A9, SLC25A44, SLC31A1, SLC7A5, SLIT1, SLTM, SMAD4, SNAI2, SNRPD1, SRD5A1, SRSF1, STK35, STYX, TACC1, TARDBP, TENT4A, TGFBR1, TMBIM4, TMCC1, TMEM151B, TMEM222, TMEM237, TMEM68, TNFRSF10B, TNKS2, TP53INP1, UBE2Z, UBR2, UCHL5, USP37, USP42, USP43, UTP25, WNT10B, ZBTB41, ZC3H6, ZNF280B, ZNF772, ZNF81

Column: gkp764_nar-02580-a-2008-File010.xls-mivaRIA5---14_04_2009_DIANAmicr-Unnamed_0
Caption: [Supplementary Data]
Genes (124): ADCY1, ADORA1, APC2, ARL8A, ARMC5, ASB6, ASPNAT, BIRC5, BRD4, BSND, BTBD7, C8G, CACFD1, CAPN15, CARM1, CDH6, CELSR2, CHD5, CHST12, CLPP, COL1A1, CSNK1E, CTBP1, CYP27C1, DGKQ, DHX34, DLX2, DPYSL4, EDC3, EGR3, ESPNL, FAM234B, FANCA, FASN, FASTK, FRMD8, FZR1, GNB1L, GPHN, GRK2, GRM4, HDLBP, HRH3, ICA1L, IGF1R, IGFBP5, IL17RE, ING5, INHBB, INS-IGF2, IP6K1, JADE2, KCNK5, KCTD5, KDM6B, KIF13B, KLF13, LENG8, LOC124900467, LONRF2, LRRC14, LTBP4, LYNX1, MACF1, MAFG, MAMLD1, MAPK1IP1L, MAPT, MCC, MIGA2, MKNK2, MLLT1, MLXIPL, MXD4, MYH14, NES, NKIRAS2, NUMBL, NXPH4, PACSIN2, PCNT, PDXK, PER1, PHACTR1, PIP5K1C, PLXNA3, PNPO, POMT1, PROSER3, PWWP2B, PWWP3A, RAMP3, RASA4, RASD2, RDH13, RETREG3, RGMA, RNF166, RPH3AL, RPS6KA2, SACK1G, SACK1H, SEMA6A, SEPTIN5, SKI, SLIT1, SNPH, SPOUT1, SPPL2B, STAT3, SYNPO2, TADA2B, TFAP2B, THEM6, THRA, THSD4, TOMM34, TP53I11, TSPAN18, USP10, WDR90, WFIKKN1, XRCC2, ZFP41

Column: gkp764_nar-02580-a-2008-File010.xls-mivaRIA5---14_04_2009_DIANAmicr-Unnamed_1
Caption: [Supplementary Data]
Genes (129): ADCY1, ADORA1, APC2, ARL8A, ARMC5, ASB6, ASPNAT, BIRC5, BRD4, BSND, BTBD7, C8G, CACFD1, CAPN15, CARM1, CDH6, CELSR2, CHD5, CHST12, CLPP, COL1A1, CSNK1E, CTBP1, CUX1, CYP27C1, DGKQ, DHX34, DLX2, DPYSL4, EDC3, EGR3, ESPNL, FAM234B, FANCA, FASN, FASTK, FRMD8, FZR1, GNB1L, GPHN, GRK2, GRM4, HDLBP, HRH3, ICA1L, IGF1R, IGFBP5, IKBKG, IL17RE, ING5, INHBB, INS, IP6K1, JADE2, KCNK5, KCTD5, KDM6B, KIF13B, KLF13, LENG8, LONRF2, LRRC14, LTBP4, LYNX1, MACF1, MAFG, MAMLD1, MAPK1IP1L, MAPT, MCC, MIGA2, MILR1, MKNK2, MLLT1, MLXIPL, MXD4, MYH14, NES, NKIRAS2, NPBWR1, NUMBL, NXPH4, PACSIN2, PCDHGA11, PCDHGA2, PCDHGA3, PCDHGA6, PCDHGA8, PCDHGB7, PCNT, PDXK, PER1, PHACTR1, PIP5K1C, PLXNA3, PNPO, POMT1, PROSER3, PWWP2B, RAMP3, RASA4, RASD2, RDH13, RETREG3, RGMA, RNF166, RNF208, RPH3AL, RPS6KA2, SACK1G, SACK1H, SCRT1, SEMA6A, SKI, SLIT1, SPOUT1, STAT3, SYNPO2, TFAP2B, THEM6, THRA, THSD4, TOMM34, TP53I11, TSPAN18, USP10, WDR90, WFIKKN1, XRCC2
